Paper: PMC10171165
Gene lists read by software from the paper's tables and supplementary files (Rummagene). Names were converted to human gene symbols, whatever the organism studied; row order is not kept.

Column: 41598_2023_Article_34820.pdf-1-Gene_ID; 41598_2023_Article_34820.nxml--Gene_ID
Caption: Results from the transcriptome analysis revealed 322 differentially expressed genes (DEGs); among those, **1**  Differentially regulated transcripts (identified by their accession numbers and gene names IDs) with the highest fold change (LogFC) from the comparison of cells incubated with EV of trypomastigotes of T. cruzi (CEV) to control cells (CC)HOXA-AS2CCDC106NRXN1TCP10LOC105375935UBE2CGLTPD2AKAP13SWAP70RIMKLBC2orf49PARP8ZNF662UHMK1LOC101927445GALESMARCD1LOC105369890VPS8LOC390877
Genes (14): RIMKLB, CCDC106, SMARCD1, SWAP70, GALE, UHMK1, ZNF662, GLTPD2, NRXN1, UBE2C, AKAP13, VPS8, PARP8, TSLIG2
